Paper: PMC10893015
Gene lists read by software from the paper's tables and supplementary files (Rummagene). Names were converted to human gene symbols, whatever the organism studied; row order is not kept.

Column: microorganisms-12-00246.nxml-Table_A1-Name; microorganisms-12-00246.nxml-Table_1-Sample_No; microorganisms-12-00246.nxml-Table_3-Sample
Genes (7): KRT4, KRT7, KRT10, KRT9, KRT3, KRT5, KRT1
